Source: Rummagene, which extracts columns of genes from supplementary tables. Genes are given as human symbols even where the study used another organism, and not in the table's order.

Genes (212): ACAT2, ADPRM, AHR, ALDH1B1, APOBEC3B, AREG, ARFGAP3, ARMCX1, ARMCX3, ARTN, ASNS, ATF3, ATF4, ATG13, ATXN1, BBC3, BBIP1, BCL2L11, BCL6, BDH1, BET1, BEX4, BHLHE40, BNIP3L, BTG1, BTG2, CALHM2, CBLB, CCNG2, CD44, CD55, CDC25A, CDK2AP2, CDK7, CDKN1A, CEBPB, CEBPG, CEMIP, CITED2, CLCN6, CLCN7, CPT2, CTCF, CXCR4, CYP51A1, DDIT3, DDIT4, DDX43, DHCR7, DNAJB9, DNAJC12, DTL, DUS2, DUSP1, DUSP10, DUSP4, ECHDC3, EGR1, EGR3, EIF2AK3, ERCC6L, ERVMER34-1, ETS2, EXOG, EXOSC9, FADS1, FAM114A1, FAM117A, FAM174B, FDFT1, FDPS, FKBP11, FKBP14, FNDC3A, FOS, FOXO3, GABARAPL1, GADD45A, GADD45B, GARRE1, GDF15, GFPT1, GLRX, GNE, GRB10, GRWD1, GULP1, H2BC11, HBP1, HERPUD1, HMGCR, HMGCS1, HS1BP3, HSD17B7, HSPA13, HSPA5, ICA1, IDH1, IDI1, IER3, IER5, IFNGR1, INSIG1, IRS2, ISG20, JUN, JUND, KDM3A, KHK, KIF3C, KLF2, KLF4, KLF6, KLHL24, LDLR, LGALS8, LPIN1, LRIG1, LZTFL1, MAFF, MAFG, MANF, MAP1LC3B, MBNL2, MDH2, MID1IP1, MKNK2, MNT, MRM3, MSMO1, MVD, MVK, MYC, NAV2, NEU1, NFIL3, NFKB2, NFKBIA, NFS1, NPC1, NR4A2, NUCB2, NUDT3, OASL, OPTN, PDCD4, PDIA5, PELI1, PGM3, PHLDA1, PLA2G3, PLAU, PLAUR, PLGLB1, PLPP3, PMAIP1, PNRC1, PPP1R15A, PRR15L, PRSS8, RB1CC1, RDH11, RHOQ, RMND5A, RNASE4, RRAGC, SAT1, SC5D, SCD, SCML1, SDCBP, SEC24A, SEC24D, SEC31A, SEMA3B, SFN, SLC17A5, SLC1A4, SLC25A15, SLC25A36, SLC29A2, SLC2A6, SLC38A2, SLC38A7, SLC7A11, SLCO4C1, SQLE, SQSTM1, STX3, STX5, SYNGR3, TBC1D17, TES, TMEM41B, TNFAIP3, TNFRSF10B, TRAF5, TRIB1, TRIB3, TRIM2, TSC22D3, TSFM, TSKU, UPP1, USO1, VEGFA, VEZF1, WDR45, WIPI1, ZNF165, ZNF292, ZNHIT2
Column: bjc2017200x10.xlsx-Sup_Table_5-Unnamed_1
Caption: Click here for additional data file

Genes (58): ABAT, ADGRG1, AKT3, AMIGO3, ARF4, ATF6, ATP6V0B, ATP6V0C, ATR, AURKA, AURKB, BCL10, BIRC6, BUB1B, CDK4, CDK6, CHMP2A, COPA, COPB2, COPZ1, CRKL, CTNNB1, DDB2, DLD, EIF2AK3, ENTPD6, ERBB3, FDFT1, GPER1, H2BC12, HES1, KRAS, LMNB2, MAP2K4, MDH2, MED4, MST1R, MTA1, MTHFD2, MYC, NVL, PAPOLA, PHB1, PLPP3, PPIE, PSMB2, PTK2, RPN2, RYK, SFPQ, SLC37A4, SRC, SRSF3, TERF1, TMED10, TRIP10, UGCG, ZFX
Column: bjc2017200x13.xlsx-Sup_Table_8-Unnamed_1
Caption: Click here for additional data file

Genes (716): ABHD10, ABTB2, ACACA, ACAD8, ACAT2, ACLY, ACOX1, ACSL1, ACSL4, ADPRM, AFG2B, AGA, AGK, AGL, AK2, AKR1C1, ALDH1A3, ALDH5A1, ALDH6A1, ALG6, AMFR, ANGEL2, ANKRD2, ANKRD26, ANKRD36B, ANP32A, ANXA1, AP1S1, AP2B1, APC, APEX2, APOBEC3B, APP, APPBP2, AQP3, ARC, AREG, ARFGAP3, ARG2, ARHGEF10, ARHGEF2, ARMC9, ARMCX1, ARMCX3, ARMCX5, ARPC4, ARRB1, ARTN, ASH2L, ASNS, ATF3, ATF4, ATG13, ATG5, ATM, ATP13A3, ATP2A2, ATP6V1A, ATRX, ATXN1, AZIN1, BAG2, BAX, BAZ1B, BAZ2A, BCL2L1, BCL2L11, BCL6, BDH1, BET1, BHLHE40, BMERB1, BNIP3L, BRCA2, BRINP1, BRINP3, BTG1, BTG2, BTN2A2, BUB1, BZW1, C11orf68, C14orf132, CALU, CARHSP1, CASP2, CBLB, CCL5, CCNE2, CCNG2, CCSER2, CD164, CD44, CD46, CD55, CDC16, CDC25A, CDC5L, CDKN1A, CDS2, CEBPB, CELF2, CEMIP, CENPN, CEP192, CEP57, CFDP1, CFLAR, CGA, CHAC1, CITED2, CLCN6, CLDN1, CLK1, CLN8, CNOT4, COPA, COX11, CPN2, CPT2, CREBL2, CREBZF, CSNK1E, CSRP2, CSTF2T, CUL3, CXCL8, CXCR4, CYB561, CYP1A1, CYP1B1, CYP26A1, CYP4A11, DBT, DCAF7, DDHD2, DDIT3, DDIT4, DDX3X, DDX60, DEGS1, DENND4C, DHCR7, DHRS11, DHRS2, DHRS3, DHX9, DIO2, DLC1, DLG1, DLX2, DMP1, DNAJA3, DNAJB4, DNAJB9, DNAJC11, DNAJC12, DND1, DOHH, DTL, DUS2, DUSP1, DUSP10, DUSP4, DUSP5, ECHDC3, EDEM1, EEA1, EEF2KMT, EFEMP1, EFNA1, EFNB2, EGR1, EGR2, EGR3, EGR4, EIF2AK2, EIF2AK3, EIF3M, ELF1, ELOVL4, ELOVL6, EP300, EPAS1, EPB41L2, ETNK1, ETS2, ETV5, EXOC5, EXOG, EXOSC2, F2RL1, FADS3, FAM114A1, FAM117A, FANCF, FASTKD2, FBXL2, FBXO46, FBXW10B, FBXW11, FCMR, FDFT1, FGFR3, FH, FICD, FKBP11, FKBP14, FKTN, FOS, FOSB, FOSL1, FOSL2, FOXN3, FURIN, FUT9, FYN, FZD10, FZD7, GABPA, GADD45A, GADD45B, GART, GAS2L1, GATA6, GDF15, GEM, GFAP, GFPT1, GINS4, GLI3, GLRX, GMPPA, GNA13, GNE, GNL3L, GOLGA8A, GOLT1B, GPR137B, GRAMD2B, GREB1, GTF2H3, GTF2I, GTF2IRD1, GTPBP4, GULP1, H1-3, H1-4, H2AC6, H2AC8, H2BC11, H2BC17, H3-3A, H3C11, H3C2, H4C8, HACD3, HBP1, HDAC5, HEG1, HERC1, HERC5, HERPUD1, HES1, HHAT, HIGD1A, HIRA, HMGCR, HMGCS1, HMOX1, HNRNPA0, HNRNPH1, HPSE, HRK, HROB, HSD17B7, HSPA13, HSPA4, HSPA6, HTR2B, ICAM1, ID1, IDH3A, IDI1, IER2, IER3, IFI27, IFI6, IFIH1, IFIT1, IFIT2, IFIT3, IFITM1, IFNB1, IFNGR1, IFRD1, INHBE, INSIG1, INSR, INTS6, IRF1, IRF7, IRF9, IRS2, ISG15, ISG20, ITCH, ITGA2, ITGA6, ITPKC, ITPR1, JUN, JUNB, JUND, KCNJ3, KDELR3, KDM3A, KDM4B, KIAA0513, KIAA0930, KIF11, KIF13B, KIF22, KIF3C, KIFC1, KLC2, KLF10, KLF13, KLF2, KLF4, KLF6, KLF9, KLHL24, KLHL27, KPNA1, KPNA6, LACTB2, LANCL1, LARP6, LARS2, LCMT2, LDLR, LGALS8, LIF, LMAN1, LMNA, LMNB1, LPIN1, LRP1, LRP8, LRRFIP1, LSS, LTB, LTBP2, LXN, LYST, LZTFL1, MACF1, MAFF, MAP1B, MAP1LC3B, MAP3K5, MAP3K8, MAP4, MAP4K3, MAP4K5, MAST2, MAST3, MBNL1, MBNL2, MCL1, MCM10, MCM4, MDH2, ME1, MEAK7, MET, MEX3D, MFSD11, MGLL, MMP16, MPDZ, MRPL46, MRPS30, MRS2, MSMB, MSMO1, MSRB2, MT1E, MT1F, MT1G, MT1H, MT1HL1, MT1X, MT2A, MTARC2, MTCL1, MTF2, MTFR1, MTNAP1, MUC1, MVD, MVK, MZT2B, NAT1, NAV2, NBEA, NBR1, NCOA1, NDRG1, NDST1, NECTIN2, NEDD9, NEU1, NFIL3, NFKBIA, NFRKB, NFS1, NFYB, NINL, NMT2, NPC1, NPM3, NR2F2, NR4A1, NR4A2, NR4A3, NRCAM, NSD2, NSDHL, NUCB2, NUDT6, NUFIP1, NUP160, NUP62, NUPR1, OAS1, OAS3, OASL, OCLN, OGFOD1, OPA1, OPTN, ORC2, OSBPL1A, OSGIN1, P2RX4, P2RY2, PA2G4, PAFAH1B1, PAFAH2, PAPSS2, PCM1, PDGFRL, PDLIM5, PDP1, PDS5A, PGM3, PGRMC2, PHLDA1, PIK3CA, PIK3IP1, PIP5K1A, PJA2, PLA2G3, PLA2G4C, PLAGL2, PLAUR, PLEC, PLK4, PLPBP, PLXDC2, PMAIP1, PNN, PNRC1, POLE2, POLQ, POLR3B, POP1, POPDC3, PPCDC, PPIF, PPP1R15A, PPP1R2, PPP2R3A, PPP3CB, PPP3R1, PRKAR2B, PRMT2IP, PRP4K, PRPF38B, PRPF4, PRR15L, PRRC2C, PRSS22, PRSS8, PSPC1, PTGER3, PTGS1, PTP4A1, PTPN11, PTPN12, PTPRA, PTPRE, PUM3, PXMP4, RAB1A, RAB2A, RAB5B, RAB9A, RABAC1, RABEP1, RAD23B, RANBP9, RANGAP1, RAPGEFL1, RARA, RARG, RBM12, RBM14, RBM3, RBM8A, RCAN1, RCBTB1, RCC1, RDH11, RDX, RECQL4, REPS2, RETN, RFC3, RFWD3, RGS16, RHOQ, RIGI, RIOX2, RNASE4, RND1, RNF6, RNFT1, RNFT2, RPGR, RPL31, RRAGC, RRBP1, RREB1, RRM1, RSRC2, S100A7, S100A8, SAT1, SBF1, SC5D, SCAMP1, SCD, SCLY, SDHC, SEC14L1, SEC24A, SEC24D, SEC63, SECISBP2L, SEMA3C, SEPTIN10, SERPINA3, SETD4, SETMAR, SF3B3, SFN, SFPQ, SFTPC, SFXN3, SGMS1, SIK3, SKIL, SKP2, SLC16A5, SLC17A5, SLC1A4, SLC22A7, SLC25A20, SLC25A36, SLC29A1, SLC29A2, SLC2A6, SLC30A1, SLC33A1, SLC35H1, SLC39A7, SLC4A7, SLC6A14, SLC6A6, SLC6A8, SLC7A11, SLCO4A1, SLCO4C1, SMAD3, SMAD7, SMARCC1, SMG7, SMTN, SNAP23, SNAP25, SNRNP40, SORL1, SOX9, SPAG9, SPDL1, SPDYE2, SPRR2B, SPTSSA, SQLE, SQSTM1, SRPRA, SRR, SRSF10, SRSF11, SRSF7, SSR1, SSR3, SSX1, SSX2IP, ST6GALNAC2, STK16, STX16, STX17, STX3, STX5, SUB1, SULF1, SVIL, SYBU, SYNCRIP, SYNM, SZRD1, TACC1, TAF9B, TAP1, TBC1D30, TCF7L2, TENT5C, TES, TEX13B, TGFBI, TGFBR2, TGIF1, THOP1, TIA1, TIMM8A, TIPARP, TJP3, TLR2, TMEM135, TMEM254, TMEM41B, TMEM87A, TNFAIP3, TNFRSF10B, TNKS2, TNS3, TOR1AIP1, TOX4, TPD52, TPP2, TPPP3, TRAF4, TRAM2, TRIB1, TRIB3, TRIM2, TRIM29, TRIM62, TRMT2B, TSC22D3, TSKU, TTC27, TUBGCP5, TVP23B, TWF1, TXNIP, TXNRD1, UAP1, UBE2J1, UCHL5, URB2, USO1, USP33, UTP14A, UTP20, VAMP4, VARS1, VEGFA, WASHC4, WBP2, WDHD1, WDR1, WDR45, WIPI1, WRAP53, XRCC2, XRCC3, YIPF5, YPEL5, ZBTB10, ZBTB43, ZFP36, ZKSCAN1, ZNF16, ZNF165, ZNF292, ZNF324, ZNF430, ZNF432, ZNF652, ZNF787, ZSCAN16
Column: bjc2017200x9.xlsx-Sup_Table_4-Unnamed_1
Caption: Click here for additional data file

Genes (169): ABCA1, ABCB5, ACAT2, ACSS2, ACTB, ADM2, AK4, ALDOC, AMOTL2, ANKZF1, ARC, ASS1, ATF3, BBC3, BIRC3, BNIP3, BNIP3L, C11orf96, CA9, CACNA1A, CACNA2D2, CCN1, CCN2, CCNG2, CD68, CDC20, CDCP1, CEMIP, CENPE, CHST2, CITED1, CLK1, CPNE7, CREBRF, CSRNP1, CXCL8, CYP1A1, DCDC2C, DDIT3, DDIT4, DHCR7, DNHD1, DUSP8, EIF2AK3, ENC1, ENO2, EPSTI1, FASN, FOSB, FOSL2, GASK1B, GEM, GPIHBP1, GPR132, GPR146, GRAMD1B, GUCA1C, HELZ2, HERPUD1, HES1, HKDC1, HMGB2, HMGCR, HMGCS1, HSD17B7, ICAM1, IFI27, IFI44L, IFI6, IFIH1, IGFN1, IL16, IL21R, IL36B, INHBE, INSIG1, IRAK2, IRF7, IRS1, ISG20, ITGAX, JUNB, KDM6B, KIF1A, KIF20A, KLF4, KLF5, KLHL24, LCP1, LCP2, LIF, LIMCH1, LOXL4, LSS, MAFF, MAMDC4, MEOX2, MMP1, MORC1, MSMO1, MVD, MX1, MYLIP, NCK2, NCR3LG1, NDRG1, NFKB2, NR4A1, NR4A2, NR4A3, OAS1, OAS2, OR4F15, OSGIN1, P4HA1, PAEP, PANX2, PCSK6, PCSK9, PDK1, PECAM1, PERM1, PGAM2, PINLYP, PLA2G3, PLA2G4C, PLEKHN1, PNRC1, PPFIA4, PRDM7, PRR11, PRUNE2, PTGS2, PTPRH, RAB17, RASGRP3, RCN3, RELB, RGS1, SCD, SEC24D, SERPINB2, SERPINE1, SLC22A10, SLC22A25, SLC2A3, SLC38A8, SLC6A17, SLC7A11, SNAI3, SOSTDC1, SPP1, SQLE, STC1, STC2, TCAF2, TM4SF19, TM7SF2, TMEM97, TNFAIP3, TRAF1, TRIB3, VEGFA, VGF, XAF1, XIRP1, ZFP36, ZNF432, ZNF841
Column: bjc2017200x7.xlsx-Sup_Table_2-Supplementary_Table_2
Caption: Click here for additional data file

Genes (171): ABCA1, ABCB5, ACAT2, ACSS2, ACTB, ADM2, AK4, ALDOC, AMOTL2, ANKZF1, ARC, ASS1, ATF3, BBC3, BIRC3, BNIP3, BNIP3L, C11orf96, CA9, CACNA1A, CACNA2D2, CCN1, CCN2, CCNG2, CD68, CDC20, CDCP1, CEMIP, CENPE, CHST2, CITED1, CLK1, CPNE7, CREBRF, CSRNP1, CXCL8, CYP1A1, DCDC2C, DDIT3, DDIT4, DHCR7, DNHD1, DUSP8, EIF2AK3, ENC1, ENO2, EPSTI1, FASN, FOSB, FOSL2, GASK1B, GEM, GPIHBP1, GPR132, GPR146, GRAMD1B, GUCA1C, HELZ2, HERPUD1, HES1, HKDC1, HMGB2, HMGCR, HMGCS1, HSD17B7, ICAM1, IFI27, IFI44L, IFI6, IFIH1, IGFN1, IL16, IL21R, IL36B, INHBE, INSIG1, IRAK2, IRF7, IRS1, ISG20, ITGAX, JUNB, KDM6B, KIF1A, KIF20A, KLF4, KLF5, KLHL24, LCP1, LCP2, LIF, LIMCH1, LOXL4, LSS, MAFF, MAMDC4, MEOX2, MMP1, MORC1, MSMO1, MT-ND2, MT-ND5, MVD, MX1, MYLIP, NCK2, NCR3LG1, NDRG1, NFKB2, NR4A1, NR4A2, NR4A3, OAS1, OAS2, OR4F15, OSGIN1, P4HA1, PAEP, PANX2, PCSK6, PCSK9, PDK1, PECAM1, PERM1, PGAM2, PINLYP, PLA2G3, PLA2G4C, PLEKHN1, PNRC1, PPFIA4, PRDM7, PRR11, PRUNE2, PTGS2, PTPRH, RAB17, RASGRP3, RCN3, RELB, RGS1, SCD, SEC24D, SERPINB2, SERPINE1, SLC22A10, SLC22A25, SLC2A3, SLC38A8, SLC6A17, SLC7A11, SNAI3, SOSTDC1, SPP1, SQLE, STC1, STC2, TCAF2, TM4SF19, TM7SF2, TMEM97, TNFAIP3, TRAF1, TRIB3, VEGFA, VGF, XAF1, XIRP1, ZFP36, ZNF432, ZNF841
Column: bjc2017200x7.xlsx-Sup_Table_2-Unnamed_1
Caption: Click here for additional data file

Paper: PMC5558686
